Source: Rummagene, which extracts columns of genes from supplementary tables. Genes are given as human symbols even where the study used another organism, and not in the table's order.

Genes (5): AKT1, IL1B, IL6, MMP9, TNF
Column: fnagi-14-940166.nxml--Unnamed_0
Caption: Necrosis Factor (TNF), interleukin 1β (IL1β), interleukin 6 (IL6), and matrix metalloproteinase 9 (MMP9; **Table 3**)  The topological characteristics of hub targetsAKT1TNFIL1BIL6MMP9

Genes (205): ABCG2, ACACA, ACHE, ACP3, ADCY2, ADRA1A, ADRA1B, ADRA1D, ADRA2A, ADRA2B, ADRB1, ADRB2, AHR, AHSA1, AKR1B1, AKR1C3, AKT1, APP, AR, BAX, BCL2, BCL2L1, BIRC5, CASP3, CASP7, CASP8, CASP9, CAV1, CCL2, CCNA2, CCNB1, CCND1, CD40LG, CDK1, CDK2, CDK4, CDKN1A, CDKN2A, CHEK1, CHEK2, CHRM1, CHRM2, CHRM3, CHRM4, CHRM5, CHRNA2, CHRNA7, CHUK, CLDN4, COL3A1, CRP, CTSD, CXCL10, CXCL11, CXCL2, CXCL8, CYP1A1, CYP1B1, CYP3A4, DCAF5, DIO1, DPEP1, DPP4, DRD1, DRD2, DUOX2, E2F1, E2F2, EGFR, EIF6, ELK1, ERBB2, ERBB3, ESR1, ESR2, F10, F2, F3, F7, FOS, GABRA3, GABRA6, GABRE, GABRG3, GJA1, GRIA2, GSK3B, GSTM1, GSTM2, HAS2, HERC5, HIF1A, HK2, HMOX1, HRH1, HSF1, HSP90AA1, HSPA5, HSPB1, HTR1A, HTR1B, HTR2A, HTR2C, HTR3A, ICAM1, IFNG, IGF2, IGFBP3, IKBKB, IL10, IL1A, IL1B, IL2, IL4, IL6, INSR, IRF1, JUN, KCNH2, KCNMA1, KDR, MAOB, MAPK1, MAPK14, MAPK8, MCL1, MDM2, MET, MMP1, MMP2, MMP3, MMP9, MPO, MYC, NCF1, NCOA1, NCOA2, NFE2L2, NFKBIA, NKX3-1, NOS2, NOS3, NPEPPS, NQO1, NR1I2, NR1I3, NR3C2, NUF2, ODC1, OPRD1, OPRM1, PARP1, PCNA, PCOLCE, PDE3A, PGR, PIK3CG, PIM1, PKIA, PLAT, PLAU, PON1, PPARA, PPARD, PPARG, PPP3CA, PRKACA, PRKCA, PRKCB, PRSS1, PSMD3, PTEN, PTGER3, PTGES, PTGS1, PTGS2, PYGM, RAF1, RASA1, RASSF1, RB1, RELA, RUNX1T1, RUNX2, RXRA, SCN5A, SELE, SERPINE1, SLC2A4, SLC6A2, SLC6A3, SLC6A4, SLPI, SOD1, SPP1, STAT1, TGFB1, THBD, TNF, TOP1, TOP2A, TP53, TYR, VCAM1, XIAP
Column: Table_4.XLSX-Epi-compounds-targets_TCMSP-Gene_name; Table_4.XLSX-Epi-compounds-targets_TCMSP-Gene_names_after_the_screening_of_the_duplicates; Table_1.XLSX-intersecting_targets-Targets_of_Epimedium
Caption: Click here for additional data file

Genes (37): C9orf72, CCNF, CHCHD10, CHMP2B, COL3A1, CYLD, ELMO2, FLT1, FLT4, FUS, GBA1, HNRNPA1, HNRNPA2B1, ITM2B, MAPT, MTHFR, OPTN, PCDH12, PGF, PSEN1, SNCA, SNCB, SQSTM1, TBK1, TIA1, TNF, TNFSF15, TRPM7, TUBA4A, UBQLN2, VCAM1, VCP, VEGFA, VEGFB, VEGFC, VEGFD, VEZF1
Column: Table_1.XLSX-vascular_dementia--targets-OMIM_database_gene_name
Caption: The original contributions presented in the study are included in the article/**Supplementary material**  Click here for additional data file

Genes (367): A2M, AARS2, ABCA1, ABCA7, ACE, ACHE, ADA2, ADAM10, ADIPOQ, ADM, AGER, AGT, AGTR1, AIF1, AKT1, AKT3, ALB, ANG, AOC3, APBB1, APLNR, APOA1, APOB, APOE, APOH, APP, ARSA, ATN1, ATP13A2, ATRIP, ATXN1, ATXN2, ATXN3, BACE1, BCHE, BDNF, BMP6, BRAF, BSG, C9orf72, CACNA1A, CASP3, CASP8, CAT, CAV1, CBS, CCL2, CCN2, CCNF, CCR5, CD34, CD4, CD40, CD40LG, CDH5, CETP, CHAT, CHCHD10, CHI3L1, CHMP2B, CLN3, CLN6, CLN8, CLU, COL4A1, COL4A2, COMT, CP, CREB1, CRP, CSF1, CSF1R, CSF3, CST3, CSTB, CTNNB1, CTSB, CTSD, CTSF, CX3CR1, CXCL12, CXCL8, CXCR4, CYBB, CYLD, CYP2D6, DCTN1, DLL4, DNAJC5, DNMT1, DRD2, DRD3, ECE1, EDN1, EDNRB, EFEMP2, EGF, EGFR, ELN, ENG, ENPP1, EPM2A, EPO, ERBB2, ERBB4, ERCC6, ESR1, F2, F3, F5, FAS, FBLN5, FGF2, FIG4, FMR1, FN1, FTL, FUS, FZD4, GAPDH, GBA1, GFAP, GJB2, GLE1, GNA14, GNAQ, GRIN2B, GRN, GSK3B, H2AC18, HFE, HGF, HIF1A, HLA-DQB1, HLA-DRB1, HMGCR, HMOX1, HNRNPA1, HNRNPA2B1, HRAS, HSP90AA1, HSPA4, HTR2A, HTRA1, HTT, ICAM1, IFNG, IGF1, IL10, IL18, IL1A, IL1B, IL1RN, IL2, IL4, IL6, INS, ITGA4, ITGAM, ITGB1, ITGB3, ITIH4, ITM2B, JAG1, JAK2, JAM2, JPH3, JUN, KCNMA1, KDR, KIT, KNG1, KRAS, LDLR, LEP, LMNA, LOX, LPL, LRP1, LRP5, LRRK2, MAOB, MAP2, MAP2K1, MAPK1, MAPK10, MAPK14, MAPK3, MAPK8, MAPT, MASP2, MATR3, MBP, MECP2, MEF2C, MFSD8, MMACHC, MME, MMP1, MMP2, MMP3, MMP9, MPO, MT-ATP6, MT-CO1, MT-CO2, MT-CYB, MT-ND1, MT-ND2, MT-ND4, MT-ND5, MT-ND6, MTHFR, MTOR, MTR, MYLK, MYORG, NDP, NEFH, NEFL, NEK1, NF1, NFKB1, NGF, NHLRC1, NOS1, NOS2, NOS3, NOTCH1, NOTCH2, NOTCH3, NOX1, NOX4, NPC1, NPC2, NPPB, NPY, NRP1, OCLN, OLR1, OPA1, OPTN, PANK2, PARK7, PCSK1N, PDCD10, PDGFB, PDGFRA, PDGFRB, PECAM1, PF4, PFN1, PGF, PIK3CA, PIK3CG, PIK3R1, PIK3R2, PINK1, PLA2G6, PLAT, PLAU, PLG, PNPLA6, POLG, PON1, PON2, PON3, PPARA, PPARG, PPARGC1A, PRKG1, PRKN, PRNP, PRPH, PRSS23, PSAP, PSEN1, PSEN2, PTEN, PTGS2, PTPN11, RAF1, REN, RETREG1, ROGDI, RPS27A, SCARB2, SCN1A, SDHB, SDHD, SELE, SELP, SERPINA3, SERPINC1, SERPINE1, SERPINF1, SERPINI1, SETX, SLC13A5, SLC20A2, SLC2A1, SLC6A3, SLC6A4, SMAD3, SMPD1, SNCA, SNCAIP, SNCB, SNCG, SOD1, SOD2, SORL1, SP1, SPG11, SPG21, SPP1, SPTLC1, SPTLC2, SQSTM1, SRC, SREBF1, SST, STAT3, SYP, TAF15, TARDBP, TBC1D24, TBK1, TBP, TGFB1, TGFB2, TGFB3, TGFBR2, TH, THBD, THBS1, TIA1, TIMM8A, TIMP1, TLR4, TMEM106B, TNF, TNFRSF11B, TOMM40, TP53, TPP1, TREM2, TREX1, TRPM7, TSPAN12, TTR, TUBA4A, TYMP, TYROBP, UBQLN2, UCHL1, UNC5C, VAPB, VCAM1, VCP, VEGFA, VHL, VPS13C, VTN, VWF, WDR45, XPR1
Column: Table_1.XLSX-vascular_dementia--targets-Genecards_database_gene_name_RS_10
Caption: The original contributions presented in the study are included in the article/**Supplementary material**  Click here for additional data file

Genes (206): ACE, ACHE, ACTB, ADAM17, ADGRA2, ADIPOQ, ADM, ADORA2A, ADRB1, AGER, AGT, AGTR1, AHSA1, AIMP2, ANGPT4, ANK1, APOB, APOC3, APOE, APP, ARSA, ATF3, AVP, BCHE, BCL2, BDNF, C5AR1, CASP1, CASP3, CAV1, CBS, CCL2, CD2AP, CDK5, CETP, CFL2, CHAT, CHI3L1, CHIT1, CHRFAM7A, CHRNA7, CLDN1, CLDN7, CLU, CNTNAP2, COASY, COX8A, CREB1, CRK, CRLS1, CRP, CSF2, CST3, DLG4, EDN1, EGF, EIF4E, EPHA4, EPO, ESR1, ESR2, F11, FGFR1, FLT1, FN1, FOXO1, FOXP2, FYN, GABPA, GAP43, GATD3, GC, GCG, GDNF, GFAP, GFRA1, GPI, GPT, GPX1, GRAP2, GRIN1, GRN, GRP, GSK3B, GSTO1, HAMP, HES1, HFE, HGF, HSPA1A, HSPA1B, HSPA4, HTR6, IAPP, ICAM1, IGF1, IL10, IL18, IL1A, IL1B, IL4, IL6, JAK2, KDR, KL, KLK4, KLK6, KRT6A, LAMC2, LCN2, LOC102724023, LPA, MAP3K5, MAPK1, MAPK14, MAPT, MASP1, MCHR2, MCIDAS, MECP2, MMP2, MMP9, MOAP1, MTHFR, MTOR, NAT2, NES, NFE2L2, NMB, NOS3, NOTCH1, NOTCH3, NOX1, NTRK2, NUBP1, OCLN, OXTR, PDE9A, PHLDB2, PIK3CA, PIK3CB, PIK3CD, PIK3CG, PLA2G2A, PLEK, PLG, POLDIP2, PON1, PON2, PPARG, PRNP, PSEN1, PTCH1, PTCRA, PTGS2, PTH, PTPN1, RASGRF2, REN, RETREG1, RFC1, RGN, RIN3, RNF19A, RPGRIP1, RPGRIP1L, RPS6, RPS6KA3, SAR1B, SDHAF1, SERPINA3, SERPINE1, SIGMAR1, SLC19A1, SLC6A4, SNAP25, SNCA, SOD1, SPAG16, SPP1, SREBF2, SST, STAT5A, STAT5B, SUCLA2, SYK, SYN1, SYNM, SYP, TGFB1, TIMP4, TNF, TNFRSF19, TNFSF14, TP53, TP63, TRPV4, TXN, TXNIP, TXNRD1, VDR, VEGFA, VWF, WASF1, WASF2, WASF3
Column: Table_1.XLSX-vascular_dementia--targets-DisGeNET_database_gene_name
Caption: The original contributions presented in the study are included in the article/**Supplementary material**  Click here for additional data file

Genes (501): A2M, AARS2, ABCA1, ABCA7, ACE, ACHE, ACTB, ADA2, ADAM10, ADAM17, ADGRA2, ADIPOQ, ADM, ADORA2A, ADRB1, AGER, AGT, AGTR1, AHSA1, AIF1, AIMP2, AKT1, AKT3, ALB, ANG, ANGPT4, ANK1, AOC3, APBB1, APLNR, APOA1, APOB, APOC3, APOE, APOH, APP, ARSA, ATF3, ATN1, ATP13A2, ATP1A1, ATRIP, ATXN1, ATXN2, ATXN3, AVP, BACE1, BCHE, BCL2, BDNF, BMP6, BRAF, BSG, C5AR1, C9orf72, CACNA1A, CASP1, CASP3, CASP8, CAT, CAV1, CBS, CCL2, CCN2, CCNF, CCR5, CD2AP, CD34, CD4, CD40, CD40LG, CDH5, CDK5, CETP, CFL2, CHAT, CHCHD10, CHI3L1, CHIT1, CHMP2B, CHRFAM7A, CHRNA7, CLDN1, CLDN7, CLN3, CLN6, CLN8, CLU, CNTNAP2, COASY, COL3A1, COL4A1, COL4A2, COMT, COX8A, CP, CREB1, CRK, CRLS1, CRP, CSF1, CSF1R, CSF2, CSF3, CST3, CSTB, CTNNB1, CTSB, CTSD, CTSF, CX3CR1, CXCL12, CXCL8, CXCR4, CYBB, CYLD, CYP2D6, DCTN1, DLG4, DLL4, DNAJC5, DNMT1, DRD2, DRD3, ECE1, EDN1, EDNRB, EFEMP2, EGF, EGFR, EIF4E, ELMO2, ELN, ENG, ENPP1, EPHA4, EPM2A, EPO, ERBB2, ERBB4, ERCC6, ESR1, ESR2, F11, F2, F3, F5, FAS, FBLN5, FGF2, FGFR1, FIG4, FLT1, FLT4, FMR1, FN1, FOXO1, FOXP2, FTL, FUS, FYN, FZD4, GABPA, GAP43, GAPDH, GATD3, GBA1, GC, GCG, GDNF, GFAP, GFRA1, GJB2, GLE1, GNA14, GNAQ, GPI, GPT, GPX1, GRAP2, GRIN1, GRIN2B, GRN, GRP, GSK3B, GSTO1, H2AC18, HAMP, HES1, HFE, HGF, HIF1A, HLA-DQB1, HLA-DRB1, HMGCR, HMOX1, HNRNPA1, HNRNPA2B1, HRAS, HSP90AA1, HSPA1A, HSPA1B, HSPA4, HTR2A, HTR6, HTRA1, HTT, IAPP, ICAM1, IFNG, IGF1, IL10, IL18, IL1A, IL1B, IL1RN, IL2, IL4, IL6, INS, ITGA4, ITGAM, ITGB1, ITGB3, ITIH4, ITM2B, JAG1, JAK2, JAM2, JPH3, JUN, KCNMA1, KDR, KIT, KL, KLK4, KLK6, KNG1, KRAS, KRT6A, LAMC2, LCN2, LDLR, LEP, LMNA, LOC102724023, LOX, LPA, LPL, LRP1, LRP5, LRRK2, MAOB, MAP2, MAP2K1, MAP3K5, MAPK1, MAPK10, MAPK14, MAPK3, MAPK8, MAPT, MASP1, MASP2, MATR3, MBP, MCHR2, MCIDAS, MECP2, MEF2C, MFSD8, MMACHC, MME, MMP1, MMP2, MMP3, MMP9, MOAP1, MPO, MT-ATP6, MT-CO1, MT-CO2, MT-CYB, MT-ND1, MT-ND2, MT-ND4, MT-ND5, MT-ND6, MTHFR, MTOR, MTR, MYLK, MYORG, NAT2, NDP, NEFH, NEFL, NEK1, NES, NF1, NFE2L2, NFKB1, NGF, NHLRC1, NMB, NOS1, NOS2, NOS3, NOTCH1, NOTCH2, NOTCH3, NOX1, NOX4, NPC1, NPC2, NPPB, NPY, NRP1, NTRK2, NUBP1, OCLN, OLR1, OPA1, OPTN, OXTR, PANK2, PARK7, PCDH12, PCSK1N, PDCD10, PDE9A, PDGFB, PDGFRA, PDGFRB, PECAM1, PF4, PFN1, PGF, PHLDB2, PIK3CA, PIK3CB, PIK3CD, PIK3CG, PIK3R1, PIK3R2, PINK1, PLA2G2A, PLA2G6, PLAT, PLAU, PLEK, PLG, PNPLA6, POLDIP2, POLG, PON1, PON2, PON3, PPARA, PPARG, PPARGC1A, PRKG1, PRKN, PRNP, PRPH, PRSS23, PSAP, PSEN1, PSEN2, PTCH1, PTCRA, PTEN, PTGS2, PTH, PTPN1, PTPN11, RAF1, RASGRF2, REN, RETREG1, RFC1, RGN, RIN3, RNF19A, ROGDI, RPGRIP1, RPGRIP1L, RPS27A, RPS6, RPS6KA3, SAR1B, SCARB2, SCN1A, SDHAF1, SDHB, SDHD, SELE, SELP, SERPINA3, SERPINC1, SERPINE1, SERPINF1, SERPINI1, SETX, SIGMAR1, SLC13A5, SLC19A1, SLC20A2, SLC2A1, SLC6A3, SLC6A4, SMAD3, SMPD1, SNAP25, SNCA, SNCAIP, SNCB, SNCG, SOD1, SOD2, SORL1, SP1, SPAG16, SPG11, SPG21, SPP1, SPTLC1, SPTLC2, SQSTM1, SRC, SREBF1, SREBF2, SST, STAT3, STAT5A, STAT5B, SUCLA2, SYK, SYN1, SYNM, SYP, TAF15, TARDBP, TBC1D24, TBK1, TBP, TGFB1, TGFB2, TGFB3, TGFBR2, TH, THBD, THBS1, TIA1, TIMM8A, TIMP1, TIMP4, TLR4, TMEM106B, TNF, TNFRSF11B, TNFRSF19, TNFSF14, TNFSF15, TOMM40, TP53, TP63, TPP1, TREM2, TREX1, TRPM7, TRPV4, TSPAN12, TTR, TUBA4A, TXN, TXNIP, TXNRD1, TYMP, TYROBP, UBQLN2, UCHL1, UNC5C, VAPB, VCAM1, VCP, VDR, VEGFA, VEGFB, VEGFC, VEGFD, VEZF1, VHL, VPS13C, VTN, VWF, WASF1, WASF2, WASF3, WDR45, XPR1
Column: Table_1.XLSX-vascular_dementia--targets-targets_after_deleting_duplicate_targets; Table_1.XLSX-intersecting_targets-Targets_of_Vascular_dementia
Caption: The original contributions presented in the study are included in the article/**Supplementary material**  Click here for additional data file

Genes (71): ACHE, ADRB1, AHSA1, AKT1, APP, BCL2, CASP3, CASP8, CAV1, CCL2, CD40LG, CHRNA7, COL3A1, CRP, CTSD, CXCL8, DRD2, EGFR, ERBB2, ESR1, ESR2, F2, F3, GSK3B, HIF1A, HMOX1, HSP90AA1, HTR2A, ICAM1, IFNG, IL10, IL1A, IL1B, IL2, IL4, IL6, JUN, KCNMA1, KDR, MAOB, MAPK1, MAPK14, MAPK8, MMP1, MMP2, MMP3, MMP9, MPO, NFE2L2, NOS2, NOS3, PIK3CG, PLAT, PLAU, PON1, PPARA, PPARG, PTEN, PTGS2, RAF1, SELE, SERPINE1, SLC6A3, SLC6A4, SOD1, SPP1, TGFB1, THBD, TNF, TP53, VCAM1
Column: Table_1.XLSX-intersecting_targets-intersecting_targets
Caption: The original contributions presented in the study are included in the article/**Supplementary material**  Click here for additional data file

Paper: PMC9424771
